Gene lists read by software from the paper's tables and supplementary files (Rummagene). Names were converted to human gene symbols, whatever the organism studied; row order is not kept.

Genes (2050): KBTBD13, ZNF706, EIF4EBP1, RFC4, ZNF486, PDGFD, SPHK2, BABAM1, SIRT6, ARL17A, RCCD1, ATRN, NPPA, ALS2, TRAPPC10, GALK1, MED13L, GAPVD1, PLEKHA2, VARS2, ZNG1A, MERTK, STX19, DYRK3, ZNF681, HMGCLL1, HSPB3, PDE3A, SELENOT, ALDH1B1, YBEY, ABHD2, ZDHHC13, COXFA4L3, RELL1, ZNF468, SPTBN5, DHX16, ARL16, UPK3B, GMPPB, RNF207, MAPDA, IGSF8, HID1, NPIPB9, ZNF500, MIF, SLC39A14, S100A14, HRCT1, PDIA6, ATF4, PDCD10, POLI, GRK4, ABT1, ITGAE, MSI2, ZNF528, ARL17B, VASP, GOLGA8H, RIN3, TRMU, OBSCN, CXCL9, TBC1D4, SEL1L3, NAPG, SF3A1, ASPDH, LRRC23, HNRNPA1L2, CRNKL1, BEND6, ZNF18, ITLN1, LPAR2, DDTL, SCARF1, MAP3K13, CRABP2, CNNM3, GORAB, SAR1B, SPG7, CADPS2, JAKMIP2, MRPS22, ANKRD50, VXN, PI3, DENND1B, THAP12, QTGAL, HSP90AB1, ZNF320, AK3, IQCC, AMPD3, CDC26, FBXO44, SLC40A1, TMEM178B, PRORP, OR52N4, TIPIN, CNTNAP3B, SLC71A2, MUC20, DRC9, PPA1, TRIM34, DNAJC9, BOLA2, VSIG8, SLC6A1, EEF1AKMT2, CBLN3, POLR2J, TSEN54, MICB, TNK2, NPHP4, SERPIND1, ERGIC3, TCAIM, ABCC2, PSMG1, FRMD4A, H3-3A, ACO2, SLC6A11, MTHFS, LYVE1, SLC35E2B, PUS7, NEK11, TFAP4, DENND5B, SRP68, LNPEP, ARHGAP8, ZNF181, PPIE, PCDH7, NCLN, HOXB5, SINHCAF, HMCN2, DSN1, EBPL, SKAP1, MRPL19, RGPD8, RAMAC, PTPRD, WDR11, MEGF11, TTLL5, IFITM2, HERC6, NIT2, NBPF3, ZNF70, SLFN13, SNX16, EGR3, CNGA1, ZNF563, ABI1, AGFG1, DBF4B, SPTBN1, FLG, HMGN3, INPPL1, WDR18, DPYSL4, ZMAT5, DLG5, CDK10, NSUN2, FZD6, HIF1AN, MATCAP1, LIAT1, TEX264, MORN2, MPRIP, SLC25A51, TP53I13, CATSPERT, IL7, GPR156, PIK3CD, PLEC, FAM149A, AP3S2, NLRP3, YPEL3, PRPH2, BBS4, ZNF615, CYB561D1, PNP, SCN7A, ACSS3, MITF, GNL3, NPTXR, ATAD3B, GJB2, ITIH2, TGFBR3, GAS1, OAT, ACYP2, NOX4, ZNF229, SIDT1, MAP3K2, TMEM121B, PILRA, SYTL2, VPS41, LAIR1, PEX26, TMEM116, EFHD2, DPH1, HSPB7, RABEPK, PI4K2B, ZNF23, COPZ2, TNNI2, PIERCE2, NIPAL2, PICK1, JARID2, ATXN7L2, MGRN1, KCNE3, RBM38, CLUL1, CDK1, SSX2IP, TRHDE, WIPI2, ADAD2, MYLK4, ETFDH, THAP9, EXO5, BKGD, FBN2, BCAS3, MASTL, RAD54L2, C6orf47, CIAO3, ALKBH8, NUDT19, APOL2, GTF2A1L, P2RX5, FAM184A, SSTR2, PPARGC1B, NCBP1, TRIM56, RPSA, NPHP3, ATG5, SECTM1, ITPRIP, ZSCAN21, ADSL, MED12L, PSORS1C2, NABP1, PIGB, ZNF117, CTNS, PKDREJ, FIRRM, KIF22, PSMG2, CCDC122, SMIM19, ACADM, OCLN, P2RY11, ZNF266, CD1D, A1BG, VPS8, MLXIP, CCDC91, CASP7, FAM20A, DAGLB, EPB41L4B, METTL2B, CCNJ, BTBD1, POU5F1, STON2, INPP5E, FAM219B, JMJD4, PRR4, PIEZO2, MED24, NMI, POGZ, ERV3-1, CPT1B, C8orf33, PAK1, PGS1, LONP1, SLC2A6, LFNG, NCKAP1L, PAPSS1, ATF7IP2, GNB1L, HSD17B12, URB2, KLF15, OVCH1, ZNF814, CCDC154, DCLK1, STXBP6, RGS4, TYW3, HEATR4, ORMDL3, ELP5, GTF2H5, FEZ2, STMN3, BMAL1, RGS2, CAPG, NUP43, TMEM230, ZDHHC4, RNF150, SLC37A1, PRSS21, MRGPRD, ZNF839, F13A1, KATNIP, SLC2A8, CCDC110, ST6GALNAC2, SGCA, HOXA11, ARNT, ZNF93, NOL4L, RHD, RMC1, CLEC12A, CYP4V2, SOX6, GALE, ALDH6A1, ZNF124, RMI2, FBRSL1, KCNK1, AIM2, INSIG1, PGPEP1, SPIRE2, GOLGA8O, FAM174A, DDX11, ASPNAT, SYNRG, CYTL1, GDF3, TSPAN4, WRAP73, GNG7, TMEM170B, CYP4F11, PIEZO1, KRABD5, DHRS4, RNF123, ADAT1, CDHR4, FAM234A, MIEF2, HOXB6, TRIM69, EPHB1, GSTK1, KDM2B, CERKL, TRIM61, MTRES1, VMA12, LAPTM4B, MCCC2, ATP1B2, RRAGC, GTSF1, PCDHB16, GDAP2, EPG5, CKS1B, RFX8, TARS3, RBM19, WDR37, GSTM4, WASHC2C, OTUD3, TDRD9, ACAT2, ZNF880, NDUFC1, CRIPTO, AMIGO3, TMEM126A, TCP11L1, ARRDC1, PANK4, FOXC2, CERS6, RBBP5, SERPINB8, FXYD2, ZNF837, NUDT17, PDE4A, SMOC2, WDR90, CLCN7, OCEL1, SP6, ETV6, RALGAPA1, MAP3K5, IQCE, STK31, HAND2, MROH8, EDARADD, APLF, CFDP1, POU2F1, SLIT1, CDKN1C, VPS53, TMEM87B, DET1, PRAM1, POLR1B, SCRG1, POMC, ATP5PO, SAA4, PLPP4, SFXN4, TOMM34, GTF2B, CCDC169, VPS35L, IFT74, ZDHHC20, NME7, ILF2, TDRD3, TARBP2, SLC4A8, IQCH, AHCYL2, USP15, ENPEP, CLGN, CIMAP3, EXTL2, FAM117A, RPS28, ANKRD27, CCDC68, UBXN10, CPSF1, ZNF444, AKR1C2, KDM4B, IFT38, CCRL2, PPP4R3B, ASCL5, PAXBP1, TMEM132C, VNN1, MDFIC, XPNPEP3, NUTM2D, ADAMTS12, GUF1, ACHE, TUBA4A, CD27, LYNX1, NSA2, FAP, SMIM12, PALM2AKAP2, CSGALNACT2, SNX6, ZNF614, SLC26A3, SLC4A11, NT5C3B, CDK5RAP3, EFCAB13, SLC5A11, BBS2, DUSP14, APMAP, ACKR4, VARS1, SPATC1L, TNXB, MAN2A2, NPLOC4, RIC8A, FTL, ZSCAN12, HDHD2, RPL9, EOMES, PHACTR4, KNSTRN, CPSF2, DSTYK, IL17RC, GRAMD2A, ZNF484, BIRC5, GPR180, IL1RN, VAMP1, PSD4, MORN4, SLC36A1, MTCL3, SLC35G1, CCDC142, MFN1, MAP2K5, PKIG, TTLL12, CLEC3B, ATP13A4, TEC, NPIPA3, ZKSCAN3, SLC30A4, PPDPF, SPMAP2L, ROBO3, CEP170B, MYRIP, SIRT4, GNB1, KREMEN1, CER1, RAB27A, ZNF549, WDSUB1, BACH1, KCNMB1, LRGUK, TUT4, DRC12, PRDM10, ZNF626, ATP6V1G2, NUP85, PSPH, FBRS, EGFR, RHBDL3, CLEC4F, NOXA1, SMARCE1, POLN, SRI, RBM23, ORC2, TMEM50B, AREL1, ALG11, MTAP, ARRDC5, CHID1, ARHGAP22, ETFBKMT, ANK3, N4BP3, CALCOCO2, C20orf141, TNFRSF1A, CNDP2, TESPA1, MCOLN3, SPMIP6, KHDRBS3, CREBZF, DLC1, P3H4, SFTPC, SLC60A2, ZNF701, SBDS, NOP10, HLA-G, CCNE1, TUBB, HSPA1B, SH3BGR, NEURL1B, YIPF4, TATDN3, RRBP1, TMEM233, TPO, ZNF454, MPHOSPH8, BCL7C, KCNMA1, CUL4A, RPL8, H2AC25, SPEG, GOLGA6L4, CCZ1, CAPS2, TRMT2A, GALNT3, LCA5L, PRXL2C, HOPX, MED19, VAMP8, CHP1, ZNF660, TRABD2A, BMP1, FIZ1, ATP1A1, PSMD1, GSTT2B, CTSC, TNFRSF4, SYNE3, CGRRF1, AP2S1, RBL2, EFTUD2, PRPF4, FAM76B, MUL1, HLA-C, MRPL27, ASB6, ZNF248, SLC25A21, SDSL, PDE12, DCXR, FAH, PDE9A, SLC2A14, METTL18, TBC1D9, KLHDC8B, YWHAH, TEX36, IL18R1, KLRC4, PRRC2A, WFDC3, C1GALT1, ASTN2, FAM81A, UBALD2, SCIMP, ZNF737, PRIMA1, AGA, MYLIP, GPR85, ATF1, PTOV1, NOL12, TDRD6, MBOAT1, RNASE4, CAMK2B, TVP23C, DESI1, NPAS4, ATOSA, CHRNE, RAB28, STX2, TUBA8, EXOSC4, PALD1, PRKD3, GLTP, THBS1, PIP, POLB, MBLAC1, MTFR1, ZP3, CRIP1, PECR, ESR1, REEP5, LINS1, MT1X, EDRF1, ZNF391, F2RL3, METTL27, ZNF573, PRODH, TEK, CHODL, PDS5B, P2RY12, TBX6, SRSF12, RGS13, STX3, ASAP1, METAP2, HYAL3, DCPS, VCL, DNAJC10, FABP5, ATXN7L3B, DNAAF3, ZNF180, GSKIP, LDAH, NUP107, LRRFIP1, RNF2, FCGR3B, NT5C3A, LEMD3, NSUN7, NUP42, RCN1, CSF1R, SLC35F1, APRT, TCF3, PTS, GRB14, S100A9, NCK2, ADAM32, CTSH, JSRP1, PARP14, MTBP, LARP1, NELFA, MINAR2, MUS81, FBXO2, DDX6, FERMT1, DNAJC28, PAAF1, NTN5, ZNF107, CYP2A7, ZNF347, RMDN2, CSF3, CCDC77, SNAP29, HDDC2, HLA-DRB5, PEBP1, PM20D1, TLE4, GPS1, C3orf52, DRC8, ZNF471, SHMT1, PTPRE, NKAIN2, THSD7A, LRCH3, DSCC1, DYNLL2, CENPK, ERAP2, C16orf54, VHL, COL8A1, LSM4, CCDC106, CELA3B, NUDT13, PLSCR4, LPAR5, VANGL1, FEM1C, TMEM256, TMEM51, DNAJB12, ZNF419, PHYHD1, ZFAND2A, ARL6IP4, HAX1, CCDC102A, RASIP1, MTRF1L, ZBTB11, NADSYN1, DUSP3, ARMC12, KHDC4, TCL1B, PGR, DESI2, F12, TSPAN15, SCD5, CELSR3, BRI3BP, ANKAR, ADGRL1, SPATA17, RNF182, GLRX2, ALDH1A2, HAUS4, KCNG2, LPIN1, CYP2E1, FERRY3, ZNF223, WFDC2, LTA4H, DISP2, SOX13, MYLK2, LRRC49, SURF2, TM6SF1, RPL36AL, ECPAS, PSMG4, ZNF738, SALL2, PGBD5, RAB2B, USP28, NDUFA10, RNF19B, ATXN3, ABCC6, RNF213, IL33, GPR176, SPCS3, LRRC37A2, PSMC3, BNIP3, SLC25A39, RPL23A, TMEM131L, MRPL41, ADGRB3, EIF3I, ANKRD65, DGAT2, DRC2, MFAP2, BATF3, FCHSD2, TOMM7, NR2F2, SLC39A3, PSMC5, ANTXRL, SERPINE1, CPAP, SRRM1, SP140, PLAT, LYPLAL1, CXADR, CHURC1, IKBIP, MRPL18, SNX25, PDIA2, INTS5, RHEB, TAMM41, TREML1, AASDH, MIER1, ADAM28, EI24, GPR17, PPIL6, SULT1C2, GPR162, YEATS4, CCL4L1, PPP2R5B, XIRP1, KPNA2, IMPG1, DHX34, TTC4, DNAJC17, ADAM21, CNIH2, ZNHIT6, EIF3CL, ACAD9, ARHGEF10L, OSCP1, DNAAF4, FBLN5, ENSA, TRNP1, BRK1, ACAP1, RFK, CABIN1, CHPF, GLYATL2, RAB40C, ADH1A, KDM6B, TRPM6, SLC7A9, GGCX, LYG1, FRRS1L, ACSM1, ADARB2, SIPA1L3, RHOD, SKIC8, SOX8, CD274, MAG, MMP9, TAF1C, MED15, IDH2, CAV3, NDUFAF8, RSPO4, TMEM198, SLC30A3, FIGNL1, PPP2R2A, EXOSC8, DPP4, COX8A, LYRM9, RPP40, HCK, TRAPPC4, DNAI7, VSTM2L, BLTP3A, STARD13, SUSD1, ZNF280B, P3H2, STOML1, SMTNL1, MTG1, GOLGA6L9, CARD19, EYA4, BDH2, NDUFAF5, CILP, PANX1, NAAA, TMEM255B, NOS2, FLVCR2, UVSSA, GMCL1, SULT1A1, KLHL10, RRP7A, RPL12, TRIM66, MFSD6, ATP8B4, PNLDC1, TNFSF9, U2AF1L4, ELP1, PPIL3, DHX57, DERL1, ABLIM3, MXRA8, GSTT2, MROH6, OPN1SW, AMDHD1, ATG16L1, RPL27A, ZNF14, CDK11A, SEMA3F, BCAT2, STOX1, SCAPER, ATP6V1D, SLAMF8, PTGES, TSGA10, FAM221A, MAGOHB, CSTPP1, SPIN1, WDPCP, RUSC2, DROSHA, SETD5, ESPL1, PDF, CELA3A, ZC3H11A, WRAP53, PELO, ABHD14A, AP3B2, GTPBP3, DRD2, DRAM2, DPYD, SLC38A9, DCAF6, LRWD1, C6orf163, TMEM18, S100A1, PARD3, SLC27A1, GATC, HLA-DQB2, OXGR1, LAX1, GRAMD1C, PTER, NCF2, COL6A3, PIGZ, TESC, POU2AF1, PPWD1, FAM187A, ZNF527, ECD, CRB3, LRRC4C, LUZP1, EYA2, ADH5, SERPINA5, TTC12, KNOP1, DPP6, SSTR3, GBP3, CRELD1, SNRPC, SETD9, SIGLEC12, PRSS16, ZYG11B, DHH, MCC, CX3CL1, PPL, ZNF765, MACF1, HLA-DOB, FLYWCH1, DYNLT1, COQ5, MUC4, DOC2A, DNASE1L3, SH2D3C, MCRIP1, FIS1, STRIP1, JUNB, OSBPL2, PKD1L1, FCGRT, THUMPD2, OVOL2, CEP63, CLIC3, RPS6KB2, LRPPRC, CD4, MANEA, POGLUT1, IDH3A, SLC46A3, ARFIP1, PODXL, HHIPL1, ABHD6, MTFR1L, CREG1, THOC5, AGAP6, DDX31, ARVCF, IQGAP1, ZNF575, CCHCR1, SLC6A20, CDK5RAP1, CFAP44, ZGRF1, SPSB2, PTH2R, ZXDC, SERTM1, GLB1L2, UQCC2, TREH, REM1, FOXRED2, FOXD4, APAF1, A4GALT, LY75, LBP, CNTD1, PEX1, OAZ2, TNFRSF17, NSL1, SCML4, ACBD6, FAXDC2, GDPGP1, HTT, FBXO6, GLIPR1L2, B4GALT6, DPT, RBM44, ZNF354B, DPY19L3, ARG1, TIGAR, ULK3, C2CD2L, MCAM, APOA2, ACBD3, DECR2, B3GNT2, LRP3, YPEL1, STAMBP, DCAKD, LONP2, KCNE1, NUF2, WDR54, SNPH, BRPF3, UTS2, MICA, CYB5D1, PRPSAP1, MKNK1, HMGN4, MRS2, STXBP5L, CDCP2, AOPEP, MMP25, CR1, NPFF, MT1G, PTK7, GSTT1, GOLGA6L10, TTC32, ANKEF1, L3HYPDH, GCC2, HLA-A, SLC24A5, TEX2, PLAAT3, DORIP1, AS3MT, USP6, SFTPA1, SNX32, NRN1, INPP5F, CHEK1, ECI2, LIPI, DCTN5, TOP3B, PDGFRA, C8orf58, AAGAB, THNSL2, CYB5A, CISD2, DBT, NEIL2, SIRAL2, AFG2B, DOP1A, POLR3D, PSMF1, FBXO10, MOB1A, EFHB, KEAP1, HLA-DQA1, ZNF593, NEFH, SLC25A34, MRI1, CA9, ITPA, RUFY2, RGS14, CENPN, NUDCD2, KRI1, SLC17A9, THEM6, GSTM3, CYGB, CARD16, ATG10, MOB4, SMDT1, SPATA20, DUS4L, PRKD2, XKR9, MC1R, TRIM29, COX7A1, RIIAD1, RERGL, ACCS, SNAPC5, CCAR2, TEX9, VTI1A, SYCE1L, RAB36, EPHA3, NGDN, CRTAP, GSTP1, SCO1, MTERF4, RNF144A, FAM32A, CLASP1, APBB1, AIF1L, AKAP12, LIMD1, SYPL2, ACTL10, CXCL8, ADA2, EFCAB11, TAS2R20, ABLIM2, TUBB2B, MCHR1, CD8B, FKRP, NAPRT, AREG, MCOLN2, CDC42BPB, RTN2, CAPN12, HYCC1, LBR, ZC3H3, ZBTB9, TRMT11, PAN3, OPTN, HTATIP2, TIMM23, AADAT, ZNF91, SRA1, PTGR1, INTS13, TMEM8B, PIANP, NUP160, ARSA, NMRK1, GRPEL1, HEYL, PLGLB1, STRN4, CRB2, EPO, TNKS2, GET1, HLA-DQA2, KPLCE, TTC9, GGNBP2, GATD3, MRPS21, TMEM250, DMKN, FAM20B, PLAU, LIN7B, ZFP1, ATP5MC2, MINDY3, POLR2J2, RAB15, MCF2L, FAM3D, TIMM22, ARPP19, TAPBP, ADSS1, CFAP69, SCAMP5, SLC5A2, COL1A1, CERS2, ANXA13, ALDH1A1, LRP1, APIP, PROB1, CNTNAP1, HAAO, VIPAS39, FN3KRP, MMP10, GSTZ1, EIF2A, SYT1, LYPD6B, NUTM2A, GZMA, ERN1, PTPRCAP, NOC3L, GANC, ZFP57, PRELID3A, SF3A2, AMT, FBLN7, C1orf174, MUC21, C19orf33, EID3, IQCB1, TMEM150C, ZCCHC2, COG4, KCNK6, ZNF584, IGSF5, CLEC18A, RHBDL1, CD33, PPIL2, AQP3, SNN, INTS1, TOPORS, PTGR2, CRHR2, TIGD5, ATPAF1, RORB, SYCE2, MPZL1, CD22, SRR, CLCN1, DST, MAP3K10, PCGF2, NPIPA1, C8orf48, PLEKHH2, ZNF302, TNNI3K, ARHGAP1, CGGBP1, MGAT5B, CEP192, SYNJ2BP, DCST2, CEP128, TAPBPL, PHC2, ALDH3A1, SMYD3, UCMA, FARP2, CCDC163, GIPC2, RPS8, HDHD5, TRPV2, GSDMD, CNTN4, CCNY, RCSD1, GFM1, PHF21B, C4orf33, HM13, PIGN, AP4M1, DEK, NQO2, NICN1, CASP9, ALDH1A3, GP6, LBX2, POC5, XKR8, MEOX2, VKORC1L1, NHSL1, TOM1L2, MAN2C1, ARMC5, MRPL11, ELANE, ZFP69, STON1-GTF2A1L, TIMM10, KDELR1, FABP3, WFIKKN1, CILK1, ATP23, ADAMTS13, EFEMP2, WBP11, KLF2, EVPL, MRPS10, MXRA7, TFR2, SELE, KCTD2, PFKP, SLC46A2, RNF217, TBCB, CSMD1, LRRC37A, CALY, DEGS1, DHRS4L2, CEND1, CCT8, SLC35F5, TWSG1, TCTN2, RAN, LRP2BP, DDX59, GLB1L3, ZNF404, PILRB, TRIM35, NDUFS5, HPN, NCKIPSD, CLEC2B, HSD17B4, LSG1, ELP4, VIRMA, SLC25A41, SH2D3A, APCDD1L, DPY19L2, KCTD10, NUDCD3, MME, NPIPB11, HLA-DRB1, PCDHA13, RAD21, GPX7, U2SURP, ANKRD26, BBS5, RAB39A, ZNF610, C19orf73, TPSD1, HECTD3, METTL21C, TRIM36, POMZP3, MOCS3, FAHD1, ZNF32, ELOF1, NT5DC1, SLC35B4, ANAPC4, CHST13, SHPK, LZTR1, USP40, MYO19, EME1, BAG5, MTPAP, POFUT3, PPM1B, NTPCR, ITPRID2, EOGT, WDR45B, CAMK2N2, TMPO, BSPRY, CCDC138, KCNQ1, ANAPC13, ZSCAN23, QTRT1, ADAM22, GSTA4, ZNF529, RIBC2, RBM6, EVI5, ASGR2, MOAP1, KRR1, TSTD1, NPRL3, ZNF439, IFI27L2, PPP1R3G, POLE3, GDNF, TAC4, TRIM63, PDCD1, SLN, COG7, RNASEH2C, ZNF548, MRPL51, FOXP1, CDC16, NNMT, ZBTB34, UBE2V1, SLFN5, GCNT1, FAM53B, SYCE1, ADNP2, MAP1LC3A, VPS37C, SCG5, SLC22A16, ZNF429, NANOS1, RP9, METTL26, FOXRED1, CCDC158, CLK4, NRP2, HSBP1L1, ALDH5A1, KATNAL1, KAT8, CREBL2, BTN3A2, SLC52A1, GTF3C4, TMEM217, NBPF15, RIT1, SLC67A1, ARL8A, RIN2, SCRN2, TIMM13, GID4, ZNF624, HLA-DQB1, MRPL21, EXTL1, RNF13, PEX6, SULF1, CCDC32, TCP10L, PAPOLA, PDZRN4, SF3B6, MXD3, TLCD4, P2RX4, CPNE1, CEBPB, LDLRAP1, ZNF334, FTCDNL1, N4BP2, TAS2R43, NUDT8, NBPF11, C2CD4C, HLA-DPA1, SCYL1, SULT1A2, TVP23B, PPIH, SHISA3, TPRG1L, PPP1R3D, CEP164, PHLPP1, SPINK13, TMEM9, CENPQ, TEX22, SPMIP8, CRTAC1, DIPK1A, MAPK12, CLHC1, TAS2R4, LRRN1, PNMA8A, SCUBE2, C12orf57, CNKSR1, GPR137C, WDR6, ZYG11A, SLC3A1, FCER1G, CEP44, TCF15, R3HDM4, CUTC, GPATCH8, CHMP6, ZNF827, ACVR2A, FAAP100, ZNF304, CALHM5, MTREX, CCDC88A, OMD, MRPS9, ABCD3, ANKRD46, RAB11FIP3, ABCG4, CAPNS2, KIN, CYP51A1, CAST, ALDH8A1, CDH23, TIPRL, UBE2K, ZNF772, ITGB3BP, SIGLEC11, KIAA0319L, MTG2, RFT1, NUDT2, SNX31, CACNG4, MZT2B, PIGP, RNF138, PIWIL2, HLA-B, TBL2, RGS16, RALGDS, KLHL17, CDK17, NDUFS7, NAF1, TPPP3, CMA1, LIPT1, GPN1, ADORA2B, SLC25A1, EIF3A, CFAP410, PPARGC1A, TUBB2A, SOHLH2, ESPNL, CYP4F22, WHRN, DHRS1, ARHGAP45, CXCR1, PDCD1LG2, KNDC1, MIF4GD, CMTR2, PIK3C3, DR1, ZNF639, ZNF83, BOK, RGS9, NFKBIL1, CPA1, IRX2, PPP4R1, ATG4B, ANKRD45, PHOSPHO2, UBXN4, SRP72, ZNF160, DNAJB4, SBNO1, L2HGDH, TBC1D1, PGCKA1, SNX19, QTRT2, TMEM252, HES6, ZNF132, SLC9A3, KLRC2, BOC, ADIRF, PEX5, ASPA, CCNC, BLTP3B, MYH11, SON, RPS27L, SCN3A, BPI, NINL, DRICH1, APOBEC3F, SRXN1, RSPH14, RPS6KL1, PHF21A, MESP1, CYBRD1, LGI3, AMACR, PYROXD2, GALNT4, SSNA1, PDE5A, ZNF750, RAB3A, BORCS7, VWA1, CAP1, CABP4, CCR4, CALU, S100B, METTL3, MAP1S, SPRY4, ACTR6, NAPSA, ASB5, ZNF497, BET1L, SPOCK1, CLOCK, STX6, HDAC4, ARHGEF7, ZNF100, NR2C1, CAPZA2, PLGRKT, NPIPA2, SLC48A1, TOP6BL, KLRC1, SVIP, SUPT3H, PCDHB6, SLC7A6, CAPZA1, MFAP3, NOSTRIN, SSBP1, MINDY4, RIMBP2, PLA2R1, AKAP1, PRPSAP2, TADA2A, ZBED8, MYOM2, COA6, APTX, TLR6, PSORS1C1, CD207, CALD1, MTA1, GMFG, METTL4, TYMS, HELB, PKM, NPIPB4, WNT10B, MSH2, KBTBD11, FKBPL, APOH, TXN2, TBC1D16, TALDO1, EXOG, FANCA, PDPN, MYH6, NIPAL1, FAM228B, LAMA4, SERF1A, PLAA, TM2D1, DLL1, C4B, PIF1, APOE, SPTSSB, LRRC8A, PERM1, NUP214, EMID1, MAST2, TNS2, CYP7B1, RWDD3, AP1S3, WIPF2, BRSK1, AGAP4, PLA2G5, SORD, WASHC3, TNFRSF18, SUMF1, ZNF559, TMEM80, SHOC2, VPS11, FBXO33, RFX3, GNPAT, ZCCHC17, TMEM144, AKAP8L, CAT, CAMK2D, HSPA2, CD320, CCDC82, IER5, ZFYVE19, UBR4, PMEL, TELO2, HGSNAT, EEFSEC, SOX30, DHODH, MCM3, ANKMY2, DMXL1, FCER1A, WDR70, TMBIM1, RPS6, ST8SIA4, NEFM, COMP, COL24A1, KMT5C, CACUL1, BCL2L10, LTBR, TMC1, KLHL36, GPI, CRY2, RABL2B, D2HGDH, IL34, PARK7, TMEM102, UTP4, XRRA1, ZNF417, SH3BP5, CENPP, MAPKBP1, GTF2H2C, MOGS, C11orf21, TAS2R31, ANKRD34A, CYCS, PDSS2, ARHGEF35, FBLL1, DYNLT4, DCAF10, GSS, HSPA9, OR10AD1, PCP4L1, TRIM4, MIS18A, CD248, ZNF544, RIPOR1, XYLT2, MAPK15, LY6G5B, ZNF670, ADH6, KCNMB4, KLHL33, ANO7, TRIP11, BORCS6, SLC44A5, PIK3R5, TBC1D31, NTRK2, TTC38, NUP62, MZT2A, PXYLP1, SHFL, SARDH, OMA1, ANKH, SPATA33, PCGF3, CACTIN, IGFBPL1, VLDLR, FTSJ3, FBXL6, MAMSTR, CTNNBIP1, PABPN1L, RAMP2, KCTD15, NUP54, NAGA, MRE11, ZNF75A, MED26, FNDC11, MSH3, ZNF534, FLCN, FBH1, BTC, ZNF704
Column: 41467_2019_11968_MOESM10_ESM.xlsx-Uterus-gene_name
Caption: associated with GERD after Bonferroni correction for 19,427 genes tested (P < 2.57 × 10−**6**)  Supplementary Data 6

Paper: PMC6746768 (part 3 of 4)
